Paper: PMC3408577 (part 4 of 10)
Gene lists read by software from the paper's tables and supplementary files (Rummagene). Names were converted to human gene symbols, whatever the organism studied; row order is not kept.

Column: NIHMS382267-supplement-3.xlsx-Downregulated-Gene_Symbol_3
Caption: fold change in 5/17 (29%) of the tumors with erlotinib acquired resistance (Figure 1b, **Supplementary Table 2**)
Genes (1332): SOX2 ARHGAP45 RAP1GDS1 PLPP1 MN1 HEXIM1 ZNF850 ZNF320 ELOVL6 C3orf52 MALL KYNU MCM10 AGR2 BCAT1 TMEM45A IFIT5 IFI27 ADRB2 IL36G DEPDC7 TFEB SPIRE1 PTGS2 SAT1 ALDH18A1 FAM199X GYS1 NF1 QDPR ETV5 SLC16A10 MT1X SYT8 TC2N HYAL1 PLD1 SECTM1 PSMG1 STARD4 TCIM DDX60 CDC42EP5 CKAP4 SNX18 BST2 ODF2L NFIA APOOL TIMM8B MSX2 DOCK9 SULT1B1 RASGEF1A LYPD6B PPM1B ARHGAP30 SLC40A1 MT1G APOL6 CSRNP1 SREBF1 APOL2 RAPGEF3 FADS1 TNFSF10 MAP2K3 FST IRF7 DNAH2 PPP2R3A GAD1 MBD1 IFI35 MFAP3L CMPK2 TRIB3 STS PGK1 PLXND1 NUP214 CAAP1 CPM RAVER2 SPDEF TNC TMEM97 GBA3 RRAGD CYP1B1 ERO1A TFAP2C ITPR2 COBLL1 PCDH9 GLYATL1 ZNF562 IL1B LAMP3 BID C1R SP110 MMP1 NRTN AZI2 KANSL1 PKP2 DNAH11 TREM1 ARMC8 PFKL SH3TC1 BMP1 ATP7B TIGAR ZMYND8 RAB38 SERPINB8 PANK2 SHFL CHODL TFF1 BLZF1 PER2 FGFBP1 AUNIP RGS12 AHNAK PPP1R3B HLA-DQA1 PPFIA4 MAGOHB RGS20 SULT1E1 HOMER1 TSFM NIPSNAP3A NAPG OTUD6B RHOV ACSL4 PGGT1B SGK1 LONRF2 DSG3 FCMR TOMM40L SQLE MYO1B CCR1 IGFL1 TK1 BMP2 COL24A1 PPP1R13L PTEN MAST4 MX2 UGCG PATJ DIPK1A MCPH1 ITGA6 SLC4A7 RAB3D UBASH3B SLC35D1 EIF2AK2 KCND3 HERC5 PDK1 MID2 CDC25B EPSTI1 TFRC ABCA12 ACAP2 MIB2 GBP1 SLC2A13 GJB5 DSC2 LIMK2 GALNT4 LRRC8B PTGFRN IER5 CAPN8 NME5 PAQR3 CYP27B1 SAMD9 IFT70A PPP6C CDKN1A SEMA6A DUSP23 CD47 APAF1 ITGB4 EHD1 EXT1 NRARP SLC31A2 STAT1 INTS6L SPRR1A KCTD11 IGFBP2 DCDC2 LAP3 CARHSP1 THBD F2R SOWAHC KITLG FXYD3 PFKFB3 GSDME SPRY4 ROS1 CXCL2 TPD52 CEMIP ABHD5 TSPYL5 ADAMTS9 SLC37A1 PLIN2 RTCA IL36RN CERS6 TAP1 PI3 FOXO1 CARD9 METAP2 TLCD3A RIOX2 S100A7 STK17B ISG20 STXBP5 TCF12 MAFB FBXO7 TAF5L CRYBG2 CCNYL1 KMO GOSR2 GLS STARD5 SLC6A12 FNDC3B RNF10 CFH USP15 IGFBP6 CCND1 SLC27A2 KLF9 ZBTB26 FEN1 NPAS2 TFPI SLC44A2 CENPI RPL23 CHI3L2 SERPINB3 PPP4R4 SDE2 HIGD1A TRPS1 SLC46A3 PADI3 SFN MAFF STC1 XAF1 UBQLN2 B3GLCT RORC MSMO1 SLC5A3 KIF21A MT1H BACE2 ANGPTL4 NR2F1 JUNB B3GNT3 P4HA1 ATP2C1 KIAA0040 TBC1D32 MCTP2 DHCR7 YOD1 FOS BIRC3 ATP2B1 LGALS9 ULBP2 LIPC EIF3C DCBLD1 KDELR3 PRODH EPB41L5 FSCN1 VEGFC IL20RB HAL KLHL28 CSRP2 RHOQ WSB1 IFITM1 CYP26B1 DHCR24 IFI44 S100A10 NEDD9 ARHGAP32 FANCI CEMIP2 RFX7 CARNMT1 STOML1 PLAAT4 MILR1 CPXM1 SEC14L4 PAG1 N4BP2 RB1 S100A12 KDM7A PECAM1 IKBIP ITGA5 SLC31A1 SCAF4 GBP6 CPLX1 MTHFD2L SEC24A CASP4 TRIB2 PTPRD TTC39B SLCO3A1 PRKCH GBE1 SLC43A2 RAPGEF5 SAMD9L EFNB2 SLC35G2 BBOX1 ASAH1 IL6 TDRD7 LBP DNM3 MYO5A CASP7 HAUS6 C5 ST3GAL1 VAMP4 FAM20A CYP2C18 PLK2 DTL ANKRD22 C11orf24 IRAG2 PPFIBP1 PLXNA2 FBLN1 TXNDC9 DDIT4 CYP4X1 SPRR1B KRT5 FAM149A TRIM9 ZHX2 TRIM29 FA2H DISP2 CCL2 MDM2 SKP2 FGA F3 UFM1 KRT16 FGB ANXA10 KRT15 FAM76A TASOR2 XPR1 PSAT1 NUCB2 RBBP6 ATP11B CASP10 PAEP ZBED2 RNF7 TP53RK NSMAF SLC2A12 NLRP7 IFNAR2 FEM1B C1QTNF6 NXT2 GFOD1 SLC22A15 STN1 HEG1 CX3CL1 BNIP2 RCBTB1 BGN BLVRA LYN ZNF202 CEACAM6 SPC25 RNF183 RAD51 FSTL3 CFAP251 ALG2 CSGALNACT2 TMEM70 KCNK5 PRLR PLAA TMEM117 ACTN1 MKNK2 MCC TMC8 TEF IL40 MICALL1 ERAP1 NAA15 PARP12 TCN1 ANKRD36 SNN SPIDR TNS4 GPR68 MMP12 CXCL10 PPIC EPHA2 SH3PXD2A PGF NOTCH3 FRMD6 MTUS1 SPRY2 TGM2 EVA1A MUC4 FKBP14 DRAM2 ARSB UBTD2 THBS1 SLC2A8 SYNCRIP CACHD1 SLC52A3 LONRF3 LRRC19 FOXE1 TMEM45B IFNGR2 CA13 MED14 GIGYF2 TBX15 PRRG4 GNE SHB SPX ITGB6 ALDOA CEP112 WWP1 TMEM184A HS3ST1 NBEA TNFSF9 SLC41A2 CSTF2 VSIG1 DONSON IGFBP7 IL1RAP FAM241A GFPT1 CDC14B SDC1 RASGRP1 MICU3 DDIAS ZNF750 DERL1 IFIH1 DUSP5 GCNT3 PLEKHF2 STX6 SLF2 ALPG UBE2F CDC42EP3 SCML1 KRT6A SLC11A2 TMA16 SYNGR1 TMEM64 MAMDC2 HSD17B3 NPNT TMEM65 KCMF1 ASRGL1 ENKUR SERPINB13 MASTL CSTB JAZF1 ADGRF4 RBL1 PROM2 BLCAP SIDT1 TM7SF3 MMP3 ADCY3 IER3 THBS2 NUP58 PDE7A SSH2 TNFAIP8 P3H2 SGMS1 CLDN1 SRD5A3 INPP4B IL19 ATP1B3 MLKL SLC25A37 C1orf21 GLCE SHMT2 GJB3 GINS3 CD44 SESN3 COL4A5 GALNT2 SCHIP1 DYRK2 DLG3 C9orf57 ZNF382 TMC6 CACNA1D MAGI2 PLA2G4A FERRY3 MIDN LUM SCD ZC3H12A KRT13 ARRDC1 CYCS TIMP3 TNFSF13 SLC17A5 EBI3 SOCS1 TLL2 CCT6B DCAF1 ASCC3 HRH1 FUT4 UBE2L6 GTF2H1 LPGAT1 DSC3 UACA IL4R MT1F KCTD9 MMP7 PEX13 SLC30A1 CCL20 ABCA7 RPS27L POMP RNASE7 S100A9 ENTPD7 KRT19 ARHGAP27 GRIP1 S100A7A PIAS2 TAGAP CA2 RAB8B CIBAR1 LACC1 CCSAP HILPDA KLF8 LYNX1 ELL2 ETS2 CLEC2B FAT2 EGLN3 NEURL1B CSTA IL1A IFITM3 SPECC1 GPX2 KRT17 GORASP2 TBC1D8 GRHL1 PHF14 VWA8 EHD4 SYK ACKR3 MICB GOLT1B ITPR1 SLC6A14 SKA1 CCL5 LOX ASPHD2 TNIK RESF1 ABLIM2 MTRR TRIM15 COL13A1 E2F7 TMPRSS3 FOXL1 MMP28 BPNT2 IFNE TMF1 P2RY6 HLA-DPA1 STOM ZNF280B TAP2 CALHM6 ITGA3 CXCL1 ACER3 CLCA2 SPTLC1 STK17A SOCS2 KCNQ1 DNAJC3 SAA4 TARS3 TNFAIP6 SLC25A12 ING3 PIWIL4 RSAD2 STAT3 DDX60L CXCL3 SCD5 WNT3 SLPI CD163L1 PDGFA EGLN1 RNASE4 UGT2B28 DENND2C SLCO2A1 MMP10 INSIG1 RAB27B STAU2 ISG15 PID1 TMPRSS4 C2orf69 RNMT MAP3K5 KCTD6 JMY EOGT OTUB2 VLDLR KRT6B HK1 CXCL8 NOCT HYCC2 PHLDA2 GSDMC UBQLN1 C21orf91 SIPA1L2 HTR2C VANGL2 DUSP1 SLC39A8 ANKUB1 IL15 CCDC50 EPPK1 GNAI1 SMAD6 KCTD15 SFXN1 CA9 HERC6 NCKAP5 TRIM22 IL7 SCFD2 TFG ANXA1 CALB1 BATF2 FAM169A EIF2AK3 SNX25 CCNJL CFAP97 RAB14 FOXA1 GPR15LG ZBTB8A PIK3R1 PSMD9 RRBP1 JPH1 SMAD1 KCNQ3 MTERF4 COL4A6 TUBA4A EFS DNAJC25 RIT1 DENND1B TDG HSD17B2 SUSD4 CLEC7A MATN2 ZNF654 ANXA13 LY6D BMPR1B TMED10 PGGHG RIMKLB STK4 ZBP1 CAMSAP1 PPTC7 GPR180 PEA15 MT1HL1 CSGALNACT1 ANKRD37 TRAFD1 PDE9A TGFBR1 HLA-DRA PPP2R5B MPZL2 FERMT2 SEC24D DNER RDH13 NASP PGCKA1 VEGFA RDH10 COL7A1 PTBP3 DUSP4 FASN DEFB1 PNO1 EMP2 RIPK2 CHD9 AGA SUCNR1 BCL2L15 KSR1 PCDH7 PRDM1 CD14 HERC4 DRAM1 SERPINA3 KBTBD7 CTSC TGFA TMEM163 GAL3ST1 RBM12B ZNF703 AEN GASK1B DOCK4 MGAT4A SLC2A3 COL17A1 VPS9D1 LRP8 MOB3B GLT8D2 ZNF26 KLF5 COL27A1 RGS3 DPP8 TRPC6 NIPAL2 TRIM10 B3GALNT1 PDIK1L CHSY1 C2CD4A IFI6 HES1 EIF4G3 MRPS15 IL33 HAS3 SLC6A6 GJA1 PCSK9 SOD2 GJB6 COL5A1 DENND4A CDCA7 AMD1 SSH1 ADM OAS3 PHACTR3 TAF9B FGFR3 CYS1 ARLN PSMG4 PFKFB4 CDC25A MB21D2 SLC35F3 SLITRK6 NPC1L1 TTLL7 EMB XXYLT1 MREG KCTD12 TTC9 SERPINB1 ATP8B1 AFAP1L1 C8orf58 HEATR3 ADORA2B A2ML1 CIMAP1B RASAL2 IRAK2 HLA-DPB1 HINT3 CXCL14 FHL1 CORO1C NANOS1 IFITM2 USP38 PTX3 TOX3 PCDHB14 AP1S3 OSTM1 ZDHHC21 COA1 MAB21L3 PPP4R3B TLR3 SGPP2 TMEM154 NDRG1 IL15RA EIF5A2 PPP1R3D EIF4E3 LNPK SLC5A9 HSPA14 KCNK6 CAB39L PITX1 VPS18 PWWP2A TMCC1 VSNL1 ADAM28 PPM1K C3 IFIT3 HELZ2 RLIM LIPG CDC42SE1 ATP1B1 BHLHE40 ZBTB24 SLC25A27 ENY2 SCN9A PLEKHH2 FABP5 MANEA KCNC4 EFNA5 PDZD8 NIBAN1 ZNF704 UGGT2 GPC1 ALG10B OAS2 CXCL5 UGP2 GPR37 SLC16A3 RNF145 SHC3 IER5L ACVR1C PPP1R14C TENM2 PLEKHH1 PANX1 CCL28 COL2A1 KCTD14 SPRED1 VPS53 EFHC2 TBC1D30 SPRR3 OPTN CDC42EP2 CEBPD ZNF814 KDM4B C4BPA CATSPERB ABTB3 SOX7 AKR1B10 CTPS1 TMTC3 PTP4A1 MXD1 FAS EAF2 XDH S100A6 C1S CPE DST RIC1 TIAM1 STON2 PDIA3 ALPK3 UBA7 SERPINB5 CENPQ PIK3R3 TNFRSF11A GTSF1 HMGCR CORO2A LIG4 NNMT ACSL1 PTGER4 GDA RIMKLA ZNF846 CCNE2 ID1 JKAMP NUMB SP100 USP31 BNIP3L MYEOV KBTBD8 BMPR1A PDE5A CREB5 KIT POGK DIRAS2 PRKACB BLNK IDO1 KRT14 FGF14 KIAA1217 CRABP2 FRMD3 DUSP9 MAP6D1 RBMS3 QPRT DOCK8 MFSD2A CDH6 SPIN3 ARRDC3 TRIM5 CISH LIMCH1 S100A8 HDAC9 IVNS1ABP ZNF738 C6orf62 ZNF347 PREP NKX3-1 IL1RN FAM3C GLDC MYBL2 REC8 EPHB1 PML FOXC1 MX1 MORC4 IFI44L FABP6 TMEM68 GPR157 URB2 CAPNS2 GSTA4 TMEM40 IFI30 TRIM14 FBP1 TNIP3 LDLR MAGEE1 SLC6A8 NME7 B3GNT2 MAPK8 NANP FAM89A PELI1 CSNK1A1 ZNF618 ZCCHC2 MMP13 PHF11 SNAI2 MSTO1 SPRR2B PNPLA3 LRFN3 DORIP1 GPD1 TPRG1 OLFM4 CRP TRIM69 GOLGA8A JAG1 SCGB2A1 DYNC2I1 IFNGR1 GPATCH2 RLN2 GLRX SPANXC PLD5 SLC25A32 SLC25A45 SOCS3 RXYLT1 TCEAL8 AGFG1 SOX15 SCN3A ZNF829 ARSJ RIGI KRT20 IL7R PLSCR4 KCNJ15 ALDOC SACK1A CEBPB TBC1D4 CASP1 L3MBTL1 TET2 PTPRB ZSCAN9 CDC23 ZFYVE28 GOLGA1 SC5D MAP3K8 SERPINB2 DIAPH2 S100A3 SH3BP2 ADO HSH2D UBLCP1 HES4 MRAP2 P3H4 S100A4 CP CENPU FN1 SPTSSA TOX ERRFI1 MAP3K9 BACH1 LINS1 HSPA13 TNFSF15 PPP2R2B COPG2 ALS2 MUC5B CRISPLD1 FDFT1 RAB7B SSR1 XBP1 AIM2 C3orf38 ADARB1 IFI16 DTNA ALKBH8 THRB SPCS2 SNX10 SERPINB7 OSGIN2 PGAM1 IDI1 B3GNT5 EDN1 ZNF22 STX17 MEGF6 NOX1 CELSR2 ACAT2 TOR1B GJB2 TUSC3 RUFY2 RGS2 SEMA4B RNF24 TRIM11 RPS24 ST8SIA4 WDR72 SLC29A2 PPP1R14D HIF1A ZSCAN4 GNAQ PCDHB7 USP18 ACSL3 MR1 OAS1 SCLT1 SLC18B1 MAF ABHD13 SPIN4 LPAR1 MTCP1 AP5S1 NR1H4 POLQ FOSL2 WASF3 PLAT SNCAIP SLC16A1 HPS5 ETNK1 OSMR FUT3 YTHDC2 DSP SMCO4 AOPEP CXCL6 NREP RPL22L1 LARP4 LCP1 C4orf46 HK2 SPRTN APOL1 TFPI2 RNF144B CXCL11 ITM2B TP63 ARMH3 MARK1 DUSP6 MRPL50 SHANK2 FADS3 ASS1 EEF1AKMT3 VIL1 DAB2IP SERPINB4 PAPPA HPGD ADAM10 MCUB SPAG4 MUC1 FRY MT2A FSD1L CYP39A1 OASL VCAM1 MOB3C ST8SIA1 SLC35B3 BCL11A SH3PXD2B TSPAN13 PERP S100A2 PLPP3 KCNK3 REEP3 ARL4D ATP10B HMGCS1 KCNN4 PPP1R3C FGG PTHLH PGAP1 TYMP SIK1 MED18 PLOD2 IFIT1 HABP2 BCL3 POFUT4 SPRY1 MED23 VDR DNAJC17 SLC22A23 C2orf68 ATL2 PTPN13

Column: NIHMS382267-supplement-3.xlsx-Downregulated-Gene_Symbol_4
Caption: fold change in 5/17 (29%) of the tumors with erlotinib acquired resistance (Figure 1b, **Supplementary Table 2**)
Genes (1523): SHANK2 CCL20 PTEN SLC43A2 MUC13 UBE2D2 RFX7 GORASP2 IL7R DRAM1 APOBEC3G APAF1 TRIQK WHAMM ETNK1 SERPINF1 CXCL5 PARP10 NUMB HOXA13 PROM1 RAP1GAP STAU2 ZNF75D MALL RNF125 SMPDL3A F3 ACER3 SPRR1B ASL IL13RA2 TMPRSS2 MT1H LRRC8B A2ML1 NUDCD1 OSMR F2R SHC2 S100A7A NOTCH3 SAA4 RAB15 UGP2 INHBB TMEM37 TNS1 SMCO4 PRRC1 RHEX GORAB ITPR2 COL24A1 VSNL1 SOCS3 PARD3 LOX KCTD12 HES1 CTNNB1 ENTPD7 TFF1 FSD1L TPRG1 GPC4 SHMT2 SCGB2A1 UFM1 DHCR7 SIPA1L2 MDM2 REEP1 AMOT MGAT1 CCNY FBLN1 DNAJC15 RCBTB2 ZNF814 FXYD3 IDH1 C4BPA HAS3 ZC3H12A EBF4 ROS1 BGN ANXA13 INHBA PLOD2 APOL1 TTC39B SOCS1 RHBDL2 CPEB4 DHRS13 CCSAP CYP3A7 AKR1C2 CPM TRIM5 MUC5B CD47 KMO KCTD15 SNX16 SEC14L4 SPRR2B TXNDC15 EPB41L5 CLCA2 MAP3K9 SRCIN1 ARHGAP30 EGLN3 GFPT1 RBBP6 SLC12A2 EFS EIF4E3 MFAP3L FA2H AGA TRIM14 BHLHE40 ALDH3B2 PRICKLE2 GRHL1 ISG20 ZNF189 ABHD13 SIK2 GSDMC MIA2 SDC1 VCAM1 CPXM1 CP STAT1 AKR1C3 LY6E TMEM64 TPK1 PLXND1 ZNF503 RGS3 CCR1 TNC C9orf57 TUT7 NR1I2 MMP12 IL7 WDR72 MAFB SLF2 CAPNS2 LNX1 RND3 SLC35F3 RSAD2 PDCD5 GPR157 PIK3R3 ANG C21orf91 HLA-B DNER ANGPTL4 GAREM1 NME7 TLR3 NEURL1B HABP2 AICDA STON2 JDP2 PPP1CB CDC14B ANXA1 SERPINB13 TAF9B TSPAN2 ZHX2 IVNS1ABP GAD1 STC1 MT1F DNM3 JPH1 RAP1GDS1 SENP6 PLA1A TCF12 PSMB10 ARRDC3 MUC4 DSP ANKUB1 TRIB1 SLC1A4 MTMR12 IFI44 SOWAHC PLD1 RDH13 IL19 CLEC7A IGSF3 DLG3 IL40 TRIM29 ASAH1 BCL3 TMEM140 CORO2A SLC22A23 RAPGEF5 APOL2 PCDH9 PLEKHS1 PABIR3 CA2 BDKRB2 SLC46A3 FOXP1 ZNF571 KSR1 PCSK6 FUCA1 CACHD1 BMP2 SCML1 PADI2 LRP4 USP31 ADH6 JUND DPP4 SLC6A6 HBE1 USP18 ANXA10 ST6GALNAC5 PLK2 EHF PLEKHH1 RNF145 SLPI TRIM31 DNAH2 DENND2B SMAD6 NHERF1 STK17A NF1 LBP LIG4 OTUD1 GBP1 VSIR TASOR2 SOCS2 RTP4 B3GNT2 PGCKA1 RPS6KA2 IL33 BEAN1 CPE MCTP2 BMPR1B SDCBP2 HLA-DPB1 KRT20 DNM1 PRUNE2 TMEM248 IFI35 GCNT3 IFI27 PTPRJ HSH2D LAP3 RNF183 ADRB1 GNE S100A12 NIPAL2 CASP4 AQP3 GRAMD2B PAPOLA FOXC1 MAGED1 MXD1 TTC9 NLRC5 ZBTB8A IRF8 HDAC9 BAG5 SOX6 LINS1 SLC6A14 POFUT4 LEFTY1 RCAN2 GPLD1 TIMP3 CXCL14 MID2 IFNGR1 HILPDA DSC2 ARHGAP45 RLIM VNN1 PREP NCK2 LRIG3 NEURL3 EMC3 LRRC1 OSGIN2 HK2 LAMP3 GPR68 BID FZD7 CLDN23 ALPP TNS4 NR4A2 ZG16B GPR180 CYP4V2 PCDHB7 FRMD3 VTCN1 IKBIP ZCCHC2 RAB2A NPNT PLA2R1 FMO5 TCN1 TNIK KCTD14 EDN1 CYP1B1 JKAMP SGPP2 FBP1 GSTA4 SERPINB3 SAV1 MAF CLRN3 WASF3 MTUS1 DHRS3 TOX3 TRIM69 GDA SERPINF2 LRRC31 DEPTOR ASPHD2 TMEM165 ASRGL1 CEBPD SLC16A3 SECTM1 MICALL1 CISH SPRR3 LIMCH1 TP63 CEBPB FST SPINK5 IFIT3 SLC37A2 FABP5 STAT3 PPM1K TAGAP TMEM62 STN1 NASP KHDRBS1 RRAGD SPRTN RNASE7 TRIM15 SAT1 ADAMTS9 SIDT1 TOR1B ASS1 GFOD1 CARD14 GYS1 MATN2 LUM SLC6A20 ABLIM2 ADM ZSCAN4 NFIA IL1A SLC27A3 FASN ATP7A PPIC ZFAND6 AGT PTGFRN MUC1 CERS6 HACE1 ITGB6 TPD52 STARD5 TARS3 MIDN HFE RHOV CACNB2 MMP10 RCBTB1 LCN2 RASGRP1 PDZD8 QSOX1 FGFBP1 MARK1 MMP1 EXT1 ICAM1 PID1 SULT1B1 SPECC1 FCMR TENM2 IFI30 SESN3 NSMAF FOSL2 CFHR2 IL1RAP PEX13 SP100 CDC42EP5 GPR15LG MT1G CCL2 TRANK1 INSIG1 RBM12B KRT12 LYN TMEM184A FUT4 ZNF107 PECAM1 KRT23 NKAP GLDN PTK7 ATF3 B3GNT7 ATP2A3 PPP4R4 FN1 VGLL1 KANK1 EML1 CXCL3 B3GLCT PLEKHG1 CARD16 XDH TAP1 SCCPDH OAS3 CHODL GLDC F11R SLC60A1 PXDN SLC2A3 HLA-DQA1 PRLR AZI2 NIPSNAP3A SESTD1 GCH1 MAST4 VPS18 SYNGR1 TPM1 KLF9 DTNA TRIM9 GUSB IKZF2 JAK3 IDO1 VPS13C DIRAS2 RABGEF1 TBC1D8B NIBAN1 DDX60L KCNJ15 SLC27A2 PLRG1 TRIM22 DENND4A FHDC1 IRAG2 C1orf115 KRT6B ARHGAP5 CEP112 SRSF3 TSC22D3 SLC47A2 CARD9 RMDN2 CREBRF ACVR1C SERAC1 ITM2B GPNMB SPRR1A RNF144B UBTD2 AKR1A1 VAMP4 SIPA1L1 NCKAP5 CEACAM1 DENND2C PTPRB LTBP1 C2CD4A CFAP251 MVB12B OSTM1 ACAT2 CCPG1 LPGAT1 GDF15 ALOX5 SLFN12 GPX2 RASAL2 TMEM97 P2RX4 PHF2 DYRK2 TRAFD1 B3GALT5 PADI3 DST CADM1 CFLAR DNAJC12 THSD4 GRIP1 ACBD3 ERO1A PML GOLM1 HLA-A CTSC PAG1 REC8 MTHFD2L RAB27B MOB3B BCAT1 UBQLN2 TMC8 ENPP5 LITAF CXCL17 SLC5A9 MMP28 XPR1 C6orf62 PAPPA CXCL2 RPS27L FSTL3 APBA1 PIGM CASP10 SERINC2 TBC1D2B MOB3C MB PELI1 PPP1R14D SLC31A1 JUNB NALF2 ACKR3 FOS PDE7A PFKFB3 STAT2 ZNF780A ZNF704 NOX1 ZNF382 FAM3D AKR1C1 NMI HMGCS1 RAB14 VIPR1 PCSK9 CCL5 BTN3A2 CRYBG2 NREP HLA-DMB ENKUR TSPAN1 SPRY2 OPLAH EFNB2 GK HSD17B3 TMED10 LAPTM4B HSD17B2 C1orf21 AKR1B10 GPD1 TNFSF10 IFIH1 SNX25 GPRASP3 DEPDC7 CASP7 LAIR2 ANKRD50 LACC1 TCP11L1 TFPI2 EFHC2 DNAJC3 AOPEP CSTF2 PLEKHH2 TNFAIP3 MAB21L3 MYCL USP53 OPTN ANKRD36B IL36G YIPF6 SREBF1 PDE9A ADGRV1 PITPNC1 RAB8B KYNU MYO1B ATP2C2 SERTAD4 NUCB2 SLC44A5 RNASET2 DOCK9 LURAP1L NCF4 MPZL1 GJB5 DSG3 MYH14 TRIM2 ALDH18A1 ING3 ZNF548 SNAPC3 FOXO1 UTP14C SLC37A1 MICAL2 EAF2 EPSTI1 RNF19A FERRY3 SLC30A1 SFN N4BP2 TMEM163 MYO1D FUT6 CD24 BCL2L15 LRP10 NALF1 RIPK2 COL15A1 LYZ HES4 MAPK8 CSTA POPDC3 CAPN8 TTC6 ZNF266 TUSC1 ZNF470 MSTO1 CHD9 EBI3 MR1 HELZ2 S100A7 HLA-G RNASEL KRT6A RUNX2 CAPN3 MAML2 SLC6A12 ARSJ PDP1 HOXB2 ZFP57 TSPAN31 TIGD2 IL1B CATSPERB FTH1 SLC44A2 KMT2A FEM1B ERAP1 DUSP4 VIL1 PKP2 ATP10B PANX1 GOLGA1 RIT1 B2M PPP1R3C IFI44L IFIT1 FFAR2 SWAP70 CRYM MT2A SEC24D KCTD11 KBTBD6 SNAI2 HERC6 CD74 C9orf152 ISG15 PPP1R14C TEX9 GLCE AHCYL2 VPS9D1 AGFG1 TSPAN8 HLA-E NCALD NEBL PLXNA2 EEF1AKMT3 GRTP1 TANC2 ATP10A ZNF703 KCNQ3 SPIN4 SPIDR FBXO16 PLSCR1 COL2A1 CXCL1 TPST2 DAB2 PLAT LBH OSBPL3 OAS2 PLAA SGMS1 GPRC5C RUNDC3A TNFAIP6 SPRY1 SPTSSA GUCY1B1 CEACAM7 TMEM45A TC2N GDPD1 TUBA4A CXCL6 ADGRF1 SPANXC NECTIN4 IDI1 HLA-C RIN2 MPZL3 TDRD7 SLC16A10 BLNK TLCD3A KIAA0040 SLC18B1 DEFB1 PGK1 IL6 VKORC1L1 ARHGAP32 HMOX1 OLFM4 TNFSF9 PEA15 STXBP5 TP53INP2 THEMIS2 ZBP1 STARD4 EFNA1 TMEM68 LRP8 MAGOHB CRABP2 TMOD2 ST14 IFI6 ADGRF5 RGS12 SERPINA3 LGALS2 SCD POGK SSR1 ERP44 KLHDC7A DUSP1 MAFF XAF1 EVA1A KLF8 PI3 FGG ANPEP GALNT2 TBC1D32 MT1X PRDM1 COL27A1 HS3ST1 IFT70A SRD5A3 CIBAR1 TBC1D4 RUFY2 MMP3 TFRC GBP6 TBC1D8 FREM2 CHST4 UACA ZNF224 WIPI1 GLRX TSFM RAVER2 ID1 ULBP2 CSGALNACT2 COL7A1 DCAF1 SYNCRIP EPPK1 CFI INSR MED23 ELOVL6 EFNA5 S100A9 PARM1 CLEC2B CXCL16 STX17 LRFN3 PLA2G4A MIA3 FAM149A KRT5 ARLN TRIB3 BBOX1 P3H2 ARFGEF3 ARHGEF10L TGFBR1 TFEB CYP2C9 SOD2 OGDHL SLC29A2 C1R IRF7 MMP15 GJB6 IFIT2 MINAR1 PIGR TAPBP PROM2 S100A10 MPZL2 OAS1 VLDLR IL1RN ALPK3 SLC2A13 FOXA1 KIAA1217 AP4B1 CCDC32 SLC44A1 NMNAT2 MFSD2A ZNF682 PTPRD EMP2 TMTC3 BST2 TSPYL5 GAL3ST1 GBA3 IL15 PPP1R13L ARMCX3 SYT1 TLE3 PTPRK ABHD5 COL13A1 EIF2AK2 ADAM28 BPNT1 SYK SLC67A2 MLLT3 PLSCR4 SYNE2 COBLL1 MX1 TUG1 PPFIBP1 SH3TC1 SLC17A5 EEIG2 ANKRD37 CELSR2 IFITM2 SHFL HERC5 SCPEP1 PELI2 NPAS2 ARMH3 NDRG1 STC2 TMEM65 N4BP2L2 TRPC6 VSIG1 RGS2 BMP1 CYP2C18 BLCAP TNFRSF11A ST3GAL1 SULT1E1 TMF1 SERPINB2 NFKBIA LIMK2 UBE2L6 WDR47 RBM39 CXCL10 TRPS1 ZNF750 PDIK1L DORIP1 IFITM1 PLPP1 ADRB2 RNF128 HERC4 PAEP KIAA0232 ENC1 DENND1B CYFIP2 SLC2A8 ZNF547 P2RY6 TCIM THBS2 VPS53 PIK3C2B TMEM154 CALML4 XXYLT1 LPAR1 GDPD3 TMEM41B CPD RBM6 DNAJC17 NEDD9 NRTN GSDME SLC22A15 ATP7B HIGD1A BCL2L14 HLA-DMA PPP1R1B PFKFB4 TCEAL8 TRIM10 SORT1 FAM20C PLBD1 PPARD ONECUT2 SELENOM FRY UBA7 SUCNR1 CDC42SE1 SUSD2 SPAG4 TDG PPP2R2B ABCA5 PDZK1IP1 ADGRF4 ADCY5 COL1A1 DEPP1 TFAP2C SYT8 SERPINB7 ARGLU1 GPATCH2 HLA-DRA TMEM70 NCOA1 MX2 MMP13 CALB1 SLC35D1 ZNF117 CSRP2 CIB4 DNAJC21 CYP27B1 PTGES APOBEC1 STEAP4 NCOA7 CAAP1 ELF3 CYP26B1 TAP2 PER2 KCNK5 KCNQ1 GOSR2 CTSH BATF2 PPP1R3B LYPD6B ABCA7 SMAD1 ZNF211 SERPING1 BNIP2 ATF7IP2 ALPG PLPP3 ATP1B1 CADPS2 AHI1 SPCS2 DAB2IP TRIM11 PLEKHA8 PARP14 SLC52A3 JUP C9orf72 MN1 PLIN2 MGAT4A SFXN1 ASCC3 IRAK2 ABCA12 AIM2 AGR2 KLK8 CTH SIX1 CXCL8 KLF4 SLC1A7 GJB2 INPP4B PDGFA CKAP4 DNAJB13 AMOTL1 RNASE4 COL5A1 ANKRD13C FMR1 IL4R TCP11L2 NSUN7 RESF1 RNF141 CCL28 HAL IFITM3 SEMA6A SEC24A NKX3-1 ARRB1 PTPRH KCND3 MSMO1 ST3GAL5 HEBP2 DCBLD1 ZC3H12C COXFA4L3 MT1HL1 SP110 TNFSF15 HEG1 TJP3 S100A2 LRRC19 RGL1 ZNF641 TMPRSS4 SORBS2 IRF6 SELENOS SAMD9L LRG1 FNDC3B USP15 TSPAN13 PIK3AP1 EVA1C ALG2 THRB PIWIL4 REV1 KRT14 CYP3A5 S100P BIRC3 DHCR24 SH3BP2 BRWD1 VDR KIT SLC6A8 CLDN1 CMPK2 LDLR AMD1 ADA PIK3R1 IREB2 ARSB PLAAT4 KCNC4 CYP4F3 ZEB2 CA13 TMEM40 FGFR3 TLL2 MRAP2 OASL SNCAIP DIPK1A HPS5 MAGI2 MYO5A S100A8 PGF KRT13 CASP1 SGK1 ID3 SLC2A10 EPHB1 PDLIM3 COG3 RRBP1 TYMP SC5D RHOQ MAMDC2 ATP11A HLF RALGAPA2 LGALS9 ACE2 HOPX IFIT5 CCNJL IFNAR2 FGA PSMB9 DYNC2I1 CAMK2D ACSL1 TPST1 ACSL3 RB1 MAP3K8 CDK12 CTSS SLC39A8 SIK1 SLC25A37 SLC25A12 ARL4D UCP2 CFH KRT16 SPTBN5 OTUB2 SLC16A1 ITGB8 MAML3 ELL2 CAB39L ALG9 TGM2 HRH1 CIMAP1B PMEPA1 RPL22L1 PHF11 RDH10 PGGHG PPP1R3D SORL1 PRKACB SLCO2A1 TNFSF13 WWP1 IGFBP7 KRT17 FUT3 ZDHHC21 NQO2 KALRN TRPM4 PITPNM2 JHY BLVRA DDIT4 HPGD TNFAIP8 KBTBD7 HLA-F TTC7B PTP4A1 CFB GSAP STS MREG SNX18 MEGF6 CHM TLR5 CAMSAP1 DUSP9 FGB INTS7 CXCL11 MRPS15 CSRNP1 CYP4X1 DNAH5 CHSY1 B3GNT3 NLRP7 PLEKHF2 GGT6 NR2F1 C19orf18 CDKN1A NCOA3 NUPR1 OGT PBDC1 DNAH11 LY6D DIAPH2 PIAS1 SUSD6 HECW2 COL4A5 HINT3 STOM TET2 NNMT KCNK6 SCD5 SLC28A3 CD14 GTSF1 PDK1 PHACTR3 ZNF618 EPB41L1 GJA1 FAT2 BACH1 SOX2 TBC1D30 ATP13A4 TEAD2 FKBP14 SACK1A NBEA DEGS2 TMPRSS3 MMP7 PTPRG TENT5A DDX60 SOX7 RAB3D KRT15 C5orf15 EHD4 KCNMB3 ALB BTN3A1 CRP MSX2 GRAMD2A FUT2 FAM20A MCPH1 PROSER2 MKNK2 XBP1 FZD6 LYNX1 L1CAM ANKRD36 IL36RN CSGALNACT1 CEACAM6 SH3PXD2A TMC4 TRIB2 ETS2 KIF13A PSMB8 CEACAM5 SPDEF C3 GPC1 SPIN3 APOOL FAM171B RBMS3 COG6 KLK10 PGAP1 CX3CL1 CACNA1D BTN3A3 PNKD SLC11A2 LIPG P4HA1 P2RY2 TNIP3 CDH6 DRAM2 PGLYRP4 IRF9 ABAT RIGI BCL11A SESN1 SLITRK6 SUSD4 SLC3A1 PLD5 CHI3L2 DNAAF9 APOL6 C5 PPP2R5B CHPT1 FYB1 JAG1 NFE2 ZNF398 KITLG IGFBP2 CLTRN UST PCDH7 MAGED2 SQLE ANKFN1 TMEM117 PTGS2 MCC HYAL1 FDFT1 C1QTNF6 PTPN22 RAPGEF3 KDM7A MLKL NRARP TM4SF4 EMB GALNT4 CDC23 CEL REL FAAH2 PRRG4 IGFL1 GLS COG2 ST6GALNAC1 CLMN OSR2 PDE8A GABBR1 SAMD12 KDM4B GTPBP2 CDC42SE2 TBX15 BACE2 RNF169 RIMKLB HTR2C PRRX2 XCL1 SCNN1A YPEL5 PER3 PSMG4 TMEM214 GUCY1A1 VPS36 GLUL NR1H4 HLA-DPA1 AGPAT4 TOX SEC61B CPLX1 NPC1L1 THBS1 SLCO3A1 QPRT PER1 WSB1 ADAMTS1 PALMD IER5 PTHLH DSC3 DOCK8 CTTNBP2NL PERP BAMBI TFCP2L1 KCNK3 IFI16 SLC40A1 CTSB
